Paper: PMC12796253
Source: Rummagene, which extracts columns of genes from supplementary tables. Genes are given as human symbols even where the study used another organism, and not in the table's order.

Column: 41598_2025_30962_MOESM1_ESM.xlsx-Supplementary_Table_8-Supplementary_Table_8_Exploration_of_potential_pleiotropic_genes_using_MAGMA_based_on_GTEx_reference_panel_data
Genes (821): DMXL2, BRINP3, GALK1, C6orf47, LRMDA, PRRC2A, POU6F2, GIPR, FOSL1, ZC3H4, POC5, INO80E, CADPS2, CATSPERZ, ARL8A, CTBP2, CACNA1D, BPTF, RNF216, TRIM38, CPNE4, PPP2R2C, CORO6, PTPRD, GOSR1, ABHD12, LUZP1, KPNA2, MST1, CCDC171, BANK1, DLG4, ZNF646, TMX2, RASA2, TSNARE1, CNIH2, NBEAL1, UNC79, CDH13, IL12RB1, MEI1, ITGAX, BCL7C, HIC1, PRKAR2A, ZC3H7B, FBF1, NEO1, BDNF, PABPC4, PPP4C, TNFSF12-TNFSF13, PROS1, SGCZ, IGF1R, SKOR1, RPTOR, RAPSN, SLC39A8, TEX29, ZNF664, ZWILCH, TNFSF12, KLHL24, RMC1, MAP3K3, MADD, GNAT2, QRICH1, UBN1, ADAM10, ACMSD, CELSR3, ELAVL4, AIF1, CACNA1C, ATXN2L, WDR12, ABT1, GATA4, ARHGEF26, IHO1, HLA-A, H2AC6, SEMA6D, HIVEP2, SIDT2, MAPK3, NRG1, UNC13D, UBE2R2, SYT14, MC4R, RIT2, DNAJC27, ZDHHC5, CCDC92, DRD2, ANKDD1B, JAKMIP3, PROX2, ADCY5, PHF5A, BRD3, MLX, SNAPC3, TMEM219, PIGF, NINL, RNF5, ATP2A1, SGF29, PIK3R3, NPAS1, TRPS1, CKAP5, FKBP5, MAP2K5, EEF1AKMT2, CADPS, SHBG, KLHL21, EHMT2, TOMM40, TNKS, ASB16, ANKRD49, ZBTB20, ASPHD1, ANKRD28, ALDOA, PHF13, VAC14, SAMD8, CREB3, CENPO, GPR137, SULF2, API5, ONECUT1, AMBRA1, AMT, TRIM72, BAG6, ANKS1A, FPGT-TNNI3K, RSRC1, DLG1, FXR2, CENPW, BAD, FIMP1, FOXO3, HS6ST3, TENM2, BTN2A1, DDX19B, NRXN1, ROCK2, B3GNT4, ZBTB34, PRKG1, SLC25A37, TMEM165, PRRT1, AK5, CAMKMT, SKIC2, C17orf58, LGR4, HROB, RASA1, WBP2, ASIC2, UBQLN4, PDE1C, ZBTB7A, NSMCE2, EPHA3, GIP, NUSAP1, STX1B, NCOR1, NUPR1, STX4, MAST3, XKR6, CPD, UNC5C, RTN4RL1, SNU13, PLA2G6, CYP21A2, CAMTA1, VPS33A, SETD1A, BMAL1, MAD1L1, DPYD, PTCD1, TEF, FBRS, CLEC18A, MTA3, TOB2, GALNT4, WNK1, LRRTM4, ARFGEF2, NPIPB8, LAT, TSR1, LRP1B, ISL1, AAGAB, ARL13B, MAFF, ZNF521, CLDN11, CAMKV, APOBR, STX19, GP1BA, ITGAL, LEMD2, AMPD3, FAIM2, NSRP1, KIT, CD79B, TFAP2B, ZBTB22, ETV5, CORO1A, GDPD3, ANKS1B, FKBPL, EFR3B, RAB25, DUSP6, CIP2A, ARIH2, ZCCHC8, TTC7A, AARS1, GLIS3, NICN1, PKP4, SPHKAP, RBM6, ERI1, HSD3B7, LRRC43, PSMD9, CDH7, COA8, CSNK1G2, CTF1, ENSA, BMPR1B, HIGD2B, STK24, PSMC3, HDAC5, PPL, HMBS, SDCCAG8, HR, ZCCHC7, RANBP17, PARD3B, RHOA, ZNF747, TLCD3B, PDZRN4, TNFAIP8, IMPDH2, CAMKK2, TTC12, APEH, ACOXL, CHADL, ARHGAP15, MSI2, TNRC6A, NMT1, CHMP3, CRTC1, DCAKD, SPTBN2, CKB, MYH15, HOXA6, DESI1, DDB2, NTM, ANKRD31, NEGR1, SLC4A1, BBS4, TRIM47, TRIM31, CDC42SE1, MTX1, PDILT, FIBCD1, CNOT6L, FHIT, LRRC37A2, GRID1, TXNL4B, HSD17B12, TRAF3IP2, UBA7, FHIP2B, CRIPT, MON1A, RELN, GBE1, GRIA1, MAML3, ATP5MF-PTCD1, VKORC1, PURG, TBX6, BLK, NFAT5, HMGCR, PTPRN2, HPR, GFPT1, CFB, SCG3, ACO2, MLXIP, PRDX5, NCOA1, BUD31, PPP2R5C, DAG1, RTN4, TBC1D24, N4BP2L2, LRRC55, HCAR1, RBM14-RBM4, ZNF654, LDB2, PCSK1, FAM13A, SPOCK1, SNRPC, HIP1, DYNC1I2, MPV17L2, SSH2, LYSMD2, MRPL28, DIABLO, PIAS4, CLN3, PCDH15, IL27, LACTBL1, ATG13, HOMER2, TEAD3, DCLK1, SPI1, PRUNE1, HFE, KAT8, C3orf38, TNXB, COPZ2, MECR, NPC1, NFATC2IP, TIPIN, SCN2A, MAP4, TNFRSF14, MFAP3, CDHR4, PLXNA4, NPAS3, ICA1L, SENP2, MYBPC3, ZKSCAN5, IPO9, BNC2, GBA2, DDX42, ST3GAL2, C15orf61, BTBD7, TRMT61A, CLIP1, APOE, AAK1, SBK1, KLC1, ALKBH3, LCT, MCM6, TRIP12, CTNNA2, TMOD3, PLEKHH3, TBC1D4, SMAD3, DHODH, HOXC4, SEMA3F, KBTBD4, RBMS1, EFCAB5, RP1L1, STK33, BAG5, SPNS1, RERE, HOXA10, LMX1B, ABHD17C, TMEM161B, ANKRD13B, PPT2, RGPD8, PGPEP1, ILRUN, DENND2B, LIN7C, THAP3, PDE10A, SSBP3, VPS11, ADPGK, ZFPM2, DCAF16, F2, PSCA, TERF2, ENTPD6, H2BC4, SULT1A2, RARB, USP19, STK32C, SLC35F6, MLIP, ATF6B, DHFR2, RGS17, PDE4C, YPEL3, DLG2, MARK3, DCAF7, ZNF789, H2BC5, PTPMT1, MCC, H4C8, CCS, UNK, APOC1, LRFN2, SOX7, NSUN3, C2, ENO4, NELFE, ZBED8L, ZNF536, KIAA2012, LONRF2, BCKDK, TULP1, AGBL2, RSRC2, ADCY3, TCAIM, LEO1, MEF2C, SOCS5, RABEP1, ARPP21, TUFM, TMEM163, HCN4, LINGO2, ZSWIM7, POLR3H, ZBTB4, ADARB1, GABPB2, CERT1, PRRT2, HAAO, ARPC1B, AGER, SNX19, CCDC134, METAP1D, BCL7A, RALGPS1, COBLL1, TMUB2, DNER, NTNG1, ZNF768, BNIPL, RNF103-CHMP3, RANGAP1, PCDH7, MAP2K2, SSR2, KDM1A, POMC, PYGB, PIK3C3, ARNT2, HNF4G, LIMD2, MPPED2, NR1H3, LYZL4, KCNIP4, CXXC5, MAP2K1, PRKD1, NDUFAF1, GNAI3, BSN, NCAPG, ANKK1, GTF3A, PMM1, CALN1, TIMP4, PPP3CA, TNNI3K, PDE3A, IP6K1, AGPAT1, ABHD15, FCSK, MST1R, LRP4, RABEP2, WWP2, BCL11B, LMO7, ADGRB2, ZNF35, GPR61, TEX46, SLC25A12, DNAH10, KLHL26, ADCY9, SRR, ZNF280D, PKHD1, EXD3, CACYBP, CD19, FEZ2, PDIA2, MFHAS1, ZNF322, MSRA, ARHGAP1, COMP, FAM114A2, TMOD2, FBN2, POC1B-GALNT4, KCNK3, CCNH, TRAF3, RAD52, MRPL38, CGGBP1, ZNF655, MIB2, CREB3L1, TTLL6, MRE11, SLC66A3, SKIDA1, NDUFS3, AXIN1, RBM4, PACSIN1, C3orf62, ZNF101, PSIP1, SRGAP3, ZNF668, PDS5B, PPP1R3B, RTF1, HOXA9, DHX36, RHOQ, SHISA4, AMIGO3, EVX1, RORA, GCNT4, GALNT16, RCAN2, FNBP4, RBM4B, KLF16, PDE4D, RNF123, FBXO36, SF3B1, ACP2, JARID2, CRIM1, TAOK2, WHR1, MTCH2, ADGRB3, HORMAD1, CCNE1, DIS3L, DDX19A, TIMM17A, PATJ, NUDCD3, DNAJC1, PMFBP1, CDC26, REXO1, PRSS8, AMDHD2, SEZ6L2, ROM1, SLC6A4, SLC11A1, XRCC6, UBTF, OPCML, SEC16B, IGF2BP1, DGKZ, HIVEP1, MEX3A, PPM1K, STPG4, XRCC3, SRCAP, L1TD1, TAL1, MVP, SLC39A13, TLX3, CENPM, MTSS2, ZBTB46, TRIM66, CTSS, CADM2, PRPF3, PDE4B, NCKIPSD, HSPA1L, TCF7L2, JUND, NOB1, CSMD1, PRSS36, SLC26A6, DNAJC11, GMPPB, CHRNE, GOLPH3L, PYDC1, PLCB3, THBS3, PRSS53, TNRC6B, TRIOBP, CELF1, MAZ, AGAP1, IQCH, PTRHD1, RPRD2, BLTP3A, SLC2A2, PRDM4, LMOD1, GRB14, PDPR, HACD2, TRAIP, NLGN1, EFNA1, IP6K2, PREX1, GALNT2, GSTM2, P2RX4, CSE1L, CDK11B, PHACTR1, TMEM18, LCORL, ESRRA, TAFA2, QARS1, AGBL4, KCTD13, TSHZ2, TMEM151A, PIK3R2, RBM14, NFU1, MAGI2, CSMD2, NRXN3, ZNF689, PACS1, MACF1, TCTA, POLR2A, SLIT2, GALC, CADM1, PCDH9, CEBPG, LSM2, THSD7B, FZR1, ANGPTL2, PPP1R3A, ANTXR1, FBXL19, CDKAL1, DPYSL4, FUS, MCL1, SRD5A3, GINS1, KCNJ12, SULT1A1, COL1A2, GPRC5B, HOXA3, SH2B1, SETBP1, POLK, GIT1, FBXL17, YLPM1, RAMAC, CHST10, PINX1, GALNTL6, TEX10, DGKG, PWP1, FOXP1, STAT6, CHRNB1, KNTC1, MLLT10, FTO, MUC1, PPARG, ATP5MF, C15orf40, DNM1, EIF3C, ADAMTSL3, RBM5, NUP160, SOX5, EDEM3, TRPT1, TBC1D10B, JADE2, ZMIZ2, ANTXR2, TRIM73, DNMT3A, POC1B, ANK3, GPX1, UBAP2, FREM1, DOC2A, NCKAP5L, SHTN1, TRIM65, NQO1, ABTB3, PEPD, MACROD1, ZFHX3, AUTS2, CTSW, ARPC1A, SSBP2, C1QTNF4, EIF5A2, FKBP2, QPCTL, CRTAC1, KCNB2, ATXN7L3, TMEM184B, RBFOX1

Column: 41598_2025_30962_MOESM1_ESM.xlsx-Supplementary_Table_8-Unnamed_5
Genes (831): ZNF668, PPP1R3A, PMFBP1, GABPB2, TSHZ2, PROX2, TRIM65, PRSS53, NUDT18, MYBPC3, ADGRB2, RBM5, POC5, HCAR1, TMEM18, GPX1, PHF5A, MLXIP, ANTXR1, CRIPT, EXD3, RBM14-RBM4, AMPD3, STK32C, BBS4, TRIP12, SHBG, C15orf40, ASB16, ANKRD28, LONRF2, IL27, TAL1, UNC13D, HOXA9, KDM1A, NCAPG, HSD3B7, MVP, KPNA2, ADAMTSL3, SLIT2, ANKRD49, CLN3, FKBP2, PPP4C, HACD2, MRM1, UBAP2, SENP2, GDPD3, DCAKD, LRMDA, ANGPTL2, CLDN11, DGKZ, PRKG1, SHTN1, PROS1, SEMA6D, ZNF664, TRPT1, CDC26, CNOT6L, ABTB3, BAG5, ZCCHC7, PLCB3, RAD52, STX4, ENTPD6, TRIM73, PDILT, RHOQ, ADAM10, PPM1K, PWP1, MARK3, PRUNE1, PDPR, WWP2, FXR2, CDH13, CXXC5, PRSS36, ESRRA, NQO1, MSI2, CDK11B, ATP5MF-PTCD1, BSN, BAD, DIS3L, NRXN1, B3GNT4, RBM4B, UBN1, BPTF, USP19, OPCML, MFAP3, CRIM1, SCN2A, TRAF3, VAC14, DPYSL4, SNRPC, SKIC2, WBP2, VPS33A, RNF103-CHMP3, TIMM17A, PAGR1, CASTOR2, ETV5, CENPM, DDX19A, NUP160, GIPR, SOCS5, AGPAT1, RAMAC, LGR4, APOC1, CGGBP1, ZNF35, MAFF, PTPMT1, SNAPC3, MRE11, TEF, PCSK1, MAP2K1, BUD31, TUFM, GNAI3, HMGCR, ZNF747, RGS17, RNF123, LRP4, LIMD2, POLR2A, LDB2, NCKIPSD, BCL11B, BLTP3A, FOXP1, TNFRSF14, TCF7L2, PYGB, SETD1A, TSNARE1, KCNB2, NR1H3, NPAS3, TFAP2B, ARHGAP1, PDZRN4, UBTF, PACS1, MAGI2, ZNF322, ACP2, ARPC1A, CDH7, GPR61, FIMP1, ROM1, INO80E, KNTC1, AARS1, ZWILCH, ELAVL4, SPOCK1, ZNF768, ATP5MF, LRFN2, TBC1D10B, AMIGO3, RABEP1, TIMP4, AGER, TMEM184B, ARPC1B, BTN2A1, EFCAB5, EPHA3, TXNL4B, TNRC6A, ZBTB20, MYH15, ARHGAP15, XRCC6, TNFSF12, WHR1, RERE, ABT1, FBRS, HIC1, GATA4, TCAIM, CAMTA1, JAKMIP3, PURG, MLIP, MSRA, AIF1, ZC3H7B, C2, ARNT2, RTF1, SLC66A3, FAIM2, ANKS1A, CAMKK2, LRRC37A2, DDX19B, SPNS1, CHRNB1, TERF2, RP1L1, ZFPM2, GIP, H2AC6, MEF2C, GP1BA, LMOD1, TOB2, SSH2, LMX1B, TNFSF12-TNFSF13, SLC35F6, CACNA1D, PPL, TIPIN, RSRC1, ABHD12, MUC1, NSRP1, CORO6, PDIA2, PDE10A, CREB3, MAZ, SIDT2, RABEP2, EDEM3, APOBR, GTF3A, C3orf38, ACO2, GINS1, SULF2, DIABLO, MEX3A, CSMD2, DNM1, PLXNA4, NOB1, SLC26A6, POC1B, RPTOR, CEBPG, SSR2, MACROD1, CALN1, PKP4, NRG1, ACMSD, DNMT3A, ZBTB34, DOC2A, SLC11A1, CTSS, SMAD3, CD79B, GBA2, ZBTB4, DESI1, ATXN2L, STAT6, ZBTB7A, ATP2A1, RELN, ATF6B, LACTBL1, DHFR2, MEI1, DPYD, SCG3, PPP1R3B, LUZP1, ALDOA, TRAF3IP2, GMPPB, PMM1, DLG1, MAP3K3, DGKG, HROB, FBXL17, CERT1, CATSPERZ, HNF4G, CDC42SE1, CADPS, SLC25A12, MTX1, CSMD1, BCKDK, POC1B-GALNT4, KCNIP4, SLC39A8, TAOK2, L1TD1, TNXB, TEX46, STX19, MCM6, RALGPS1, HR, GALNT2, TBX6, PINX1, BDNF, RCAN2, HIVEP1, PDE3A, GOSR1, SOX5, GPRC5B, RBFOX1, N4BP2L2, LCT, POM121C, POLK, SLC25A37, IL12RB1, MAP2K2, C15orf61, CPNE4, HOXC4, TBC1D24, CELF1, ZNF654, ANK3, PTRHD1, UNK, CCS, PCDH9, DHODH, THAP3, WDR12, CD19, ABHD15, SOX7, CADM2, RNF5, SLC39A13, GALNTL6, FKBPL, ZBTB22, CHMP3, PHACTR1, GALNT16, CHRNE, HAAO, PRKD1, PEPD, ASIC2, PKHD1, FAM13A, LEO1, HSPA1L, TNNI3K, NMT1, SGF29, UBQLN4, CFB, LRP1B, ARL13B, GRIA1, NUDCD3, RAPSN, MFHAS1, API5, CACNA1C, RMC1, TRIM66, NELFE, LRRC55, NPIPB8, FBXO36, BANK1, STK33, PSCA, KLHL21, PACSIN1, ZNF521, CHADL, YPEL3, HOXA6, VPS11, KCNJ12, HDAC5, NPAS1, DNER, MACF1, PABPC4, PYDC1, SEC16B, ST3GAL2, TRAIP, DHRS11, NFAT5, PRRT2, PCDH7, DNAJC1, DUSP6, GRB14, TTC12, ANKDD1B, CKB, POU6F2, ANKRD31, GLIS3, FHIP2B, AGBL2, C1QTNF4, PPP3CA, XRCC3, ICA1L, DCLK1, PGPEP1, AMT, ANKS1B, RPRD2, CYP21A2, SNX19, NEGR1, ORAI1, NICN1, RHOA, TLCD3B, RTN4RL1, BCL7C, CACYBP, QPCTL, THBS3, EIF5A2, GALC, NLGN1, ARHGEF26, BRINP3, AMDHD2, TRIM47, ITGAX, LEMD2, GBE1, ZBTB46, PTPRD, POMC, UNC79, GCNT4, ONECUT1, NOL12, RCC1L, TMEM165, DCAF7, KLC1, TEX10, TNFAIP8, GRID1, MON1A, MAST3, NDUFAF1, FZR1, DAG1, H4C8, NFU1, FOXO3, F2, NTNG1, SLC4A1, DHX36, BTBD7, CNIH2, PTPRN2, CRTAC1, MPV17L2, PHF13, IP6K1, UNC5C, FBXL19, ADCY3, MIB2, SDCCAG8, EIF3C, HS6ST3, CHST10, APEH, NDUFS3, RARB, MAD1L1, CCDC134, MAML3, MAP4, BNIPL, SKIDA1, ANKRD13B, LIN7C, TRIM38, PDE4C, RTN4, RANBP17, SNU13, PDE4D, LAT, AMBRA1, HLA-A, C3orf62, FCSK, ACOXL, NUSAP1, TNKS, ZDHHC5, ARL8A, PIK3R3, ASPHD1, CTSW, PIAS4, HOXA10, PSMC3, GPR137, BNC2, CCDC171, ARIH2, TMOD2, DENND2B, ZNF536, IMPDH2, EFNA1, MTCH2, APOE, REXO1, AAGAB, GSTM2, ATG13, NSUN3, ANKK1, PDE1C, KLF16, GNAT2, NFATC2IP, QRICH1, TMX2, DMXL2, UBA7, CSE1L, ZNHIT3, CENPW, BRD3, CTF1, CTBP2, DNAJC11, GOLPH3L, TMOD3, RNF216, SSBP3, PREX1, DYNC1I2, IGF2BP1, PPP2R2C, FBN2, BMPR1B, JARID2, COMP, RGPD8, PATJ, PSMD9, FOSL1, SGCZ, RBMS1, MST1, SKOR1, DDB2, ENO4, LINGO2, PRRC2A, HIGD2B, TEX29, ABHD17C, GFPT1, KLHL24, ERI1, SPTBN2, PRDX5, MRPL38, ZNF101, P2RX4, RBM4, XKR6, ADCY5, ZMIZ2, LRRTM4, ANTXR2, PIK3C3, DRD2, KAT8, PDE4B, TMUB2, TTLL6, IPO9, MRPL28, FPGT-TNNI3K, KLHL26, BLK, BMAL1, EEF1AKMT2, TTC7A, SAMD8, THSD7B, CADPS2, ZFHX3, BCL7A, SBK1, COBLL1, SF3B1, NBEAL1, TBC1D4, CKAP5, HOXA3, CDHR4, HIVEP2, PRPF3, TRIM31, PLEKHH3, SLC2A2, ADARB1, TSR1, C6orf47, CSNK1G2, DCAF16, NTM, KBTBD4, NEO1, IGF1R, RSRC2, BAG6, CELSR3, CCNE1, PCDH15, SEZ6L2, RAB25, MLX, FBF1, CORO1A, SH2B1, FTO, NPC1, COPZ2, ADGRB3, YLPM1, FKBP5, LMO7, PIGF, MLLT10, FIBCD1, HIP1, ARPP21, NCKAP5L, GIT1, TMEM163, FHIT, MPPED2, CAMKV, GGNBP2, TMEM151A, ALKBH3, CLIP1, SEMA3F, JUND, SRR, H2BC5, STPG4, METAP1D, COA8, ZSWIM7, MAPK3, CADM1, AXIN1, EVX1, RBM14, DLG2, PRRT1, DDX42, DNAH10, ZC3H4, RBM6, ZNF646, KIT, LYSMD2, NCOR1, ILRUN, PTCD1, IP6K2, DLG4, SPI1, STX1B, HMBS, SRD5A3, SPHKAP, CIP2A, PDS5B, CTNNA2, TOMM40, TRIM72, RASA1, RIT2, MECR, TULP1, UBE2R2, LSM2, PPP2R5C, PPARG, STK24, HOMER2, SETBP1, NCOA1, SULT1A1, FEZ2, SULT1A2, FUS, VKORC1, PSIP1, MTSS2, PLA2G6, HSD17B12, KCNK3, PPT2, LCORL, RANGAP1, HCN4, MAP2K5, GALK1, TENM2, PIK3R2, AGBL4, ADPGK, CCNH, FREM1, C17orf58, IHO1, HPR, ZKSCAN5, ITGAL, WNK1, CREB3L1, CENPO, SLC6A4, TAFA2, EHMT2, AK5, LYZL4, IQCH, ZNF689, TLX3, GTF2I, AUTS2, SSBP2, MC4R, NINL, ZNF789, NUPR1, ROCK2, MADD, LRRC43, EFR3B, SHISA4, TNRC6B, ATXN7L3, ZBED8L, AAK1, SYT14, DNAJC27, AGAP1, FAM114A2, ISL1, NRXN3, PRSS8, ZCCHC8, PRDM4, HFE, RFLNA, CRTC1, KCTD13, JADE2, TCTA, ZNF280D, POLR3H, HORMAD1, ARFGEF2, MCL1, RORA, CDKAL1, MTA3, CAMKMT, FNBP4, ZNF655, ENSA, CCDC92, TMEM161B, TEAD3, TRIOBP, MCC, CPD, TRMT61A, CLEC18A, PRKAR2A, TMEM219, RASA2, ADCY9, NSMCE2, TRPS1, COL1A2, PARD3B, GALNT4, MST1R, SRGAP3, SRCAP

Column: 41598_2025_30962_MOESM1_ESM.xlsx-Supplementary_Table_9-Supplementary_Table_9_Exploration_of_risk_pleiotropic_loci_in_the_brain_cerebellum_tissue_of_AIH_using_SMR
Genes (10): MICB, ZSCAN26, ZKSCAN8, FLOT1, HLA-C, C4A, PRSS16, ZSCAN23, CCHCR1, C4B

Column: 41598_2025_30962_MOESM1_ESM.xlsx-Supplementary_Table_9-Unnamed_2
Genes (9): MICB, PRSS16, ZKSCAN8, HLA-C, ZSCAN23, FLOT1, C4B, CCHCR1, C4A

Column: 41598_2025_30962_MOESM1_ESM.xlsx-Supplementary_Table_10-Supplementary_Table_10_Exploration_of_risk_pleiotropic_loci_in_the_brain_cerebellum_hemisphere_tissue_of_AIH_using_SMR; 41598_2025_30962_MOESM1_ESM.xlsx-Supplementary_Table_10-Unnamed_2
Genes (33): NPC1, SNX19, ENTPD6, NINL, INO80E, INKA1, GMPPB, HSD17B12, EFCAB5, C1QTNF4, TRIM65, POLK, ABHD12, TRIM47, NPIPB7, PRSS55, SLC35E2B, MRE11, MST1R, CCDC71, CRIM1, KAT8, MTCH2, GDPD3, DEFB134, NDUFS3, CCDC171, SEPTIN12, BLTP3A, SCG3, RMC1, RNF123, ATP5MC1

Column: 41598_2025_30962_MOESM1_ESM.xlsx-Supplementary_Table_11-Supplementary_Table_11_Exploration_of_risk_pleiotropic_loci_in_the_brain_cortex_tissue_of_AIH_using_SMR; 41598_2025_30962_MOESM1_ESM.xlsx-Supplementary_Table_11-Unnamed_2
Genes (26): SULT1A1, ADCY3, GOSR1, SEPTIN12, NPC1, CHST10, SULT1A2, GMPPB, HSD17B12, NPIPB9, MAPK3, TTLL6, LAT, EFCAB5, TUFM, MRE11, FBF1, FEZ2, ABHD12, SLC35D4, BLTP3A, KAT8, SRR, SLC35E2B, CFAP119, IQCN

Column: 41598_2025_30962_MOESM1_ESM.xlsx-Supplementary_Table_12-Supplementary_Table_12_Exploration_of_risk_pleiotropic_loci_in_the_brain_frontal_cortex_BA9_tissue_of_AIH_using_SMR; 41598_2025_30962_MOESM1_ESM.xlsx-Supplementary_Table_12-Unnamed_2
Genes (15): GOSR1, CRIPT, MRE11, FBF1, MAPK3, KAT8, RBM6, SLC35E2B, FEZ2, SULT1A2, CCDC171, SEPTIN12, TRIM65, NPIPB7, RMC1

Column: 41598_2025_30962_MOESM1_ESM.xlsx-Supplementary_Table_15-Supplementary_Table_15_Exploration_of_risk_pleiotropic_loci_in_the_brain_nucleus_accumbens_basal_ganglia_tissue_of_AIH_using_SMR; 41598_2025_30962_MOESM1_ESM.xlsx-Supplementary_Table_15-Unnamed_2
Genes (21): TUFM, NPIPB7, SLC35E2B, MRE11, NPIPB9, EIF3C, GOSR1, ROGDI, RNF123, HSD17B12, TRIM65, HAAO, KAT8, SNRPC, ABHD12, SULT1A1, FBF1, SULT1A2, CRIPT, SEPTIN12, IQCN

Column: 41598_2025_30962_MOESM1_ESM.xlsx-Supplementary_Table_16-Supplementary_Table_16_FUSION_identified_genes_that_met_the_genome-wide_significance_standard_threshold
Genes (297): DAG1, LRRC37A2, SERPINC1, HOXA10, KL, DCAKD, UNC13D, MAPK3, FAM167A, TMEM63B, PSMD9, ATP2A1, RERE, CLN3, SRR, LYSMD1, DNAJC4, KAT8, UBASH3B, EVI5, DZIP3, KCNB1, PRSS53, MVP, ACSS1, RAD18, GPR83, NCF1, LIME1, SLC26A1, INCA1, MORN3, EIF3C, ARFGEF2, CREB3, GLYR1, ECM1, FBN2, SKOR1, GTF2IRD2, HMGN1, STX1B, CLP1, VPS29, FAM114A2, HINFP, CXXC5, BMPR2, SSH2, ACP2, PRDM4, PIK3C3, SMARCD2, NFAT5, CEP192, FKRP, FIBP, HOOK2, SLC35E2B, BAG5, SETDB1, KDM4B, IL20RB, EEIG1, GGNBP2, GMEB2, TOP2B, TTC19, CSNK1G2, ATP6V1E2, RASSF1, COMTD1, POC5, PMM1, ARIH2, TMED6, PABPC1L, TRIP12, STRADA, MYBPC3, CHRNB1, MAP4, FEZ2, ITGAD, PRPF4, MED23, IQCN, DHX35, GDPD3, TNFSF12, NPIPB6, RSRC2, DCAF16, CRIPT, NME4, LAMB2, TNFSF13, CENPO, EML3, PRXL2B, PDPR, PARP6, CAMTA2, SSR3, MCM6, HSD17B12, DPYSL4, BOLA1, MST1R, GYG1, GBA2, ZNF664, DHRS11, NPC1, MON1A, SULT1A2, SLC66A3, BLK, VKORC1, CHST10, RBM6, GALK1, SLC39A13, C1QTNF4, PLCB3, CCM2, TRAP1, B3GAT1, GOLPH3L, CFAP251, RCC1L, SPDYE5, ALKBH3, PTRHD1, MRPL38, GOSR1, RALGPS1, PDZK1IP1, RAD9B, ZNHIT3, GIT1, C3orf38, SDHA, WIPF2, ZZEF1, EEF1G, KANSL1, HTT, GFPT1, DNASE1, MAST2, CEP97, LRRC43, ATXN2L, SLC26A6, NUDCD3, SNW1, VIL1, YWHAB, PHF13, DGKQ, A1BG, THBS3, NUDT18, MGMT, TMEM163, MAP2K5, MPV17L2, CLEC18A, PABPC4, TRPT1, BCKDK, ZNF668, EDEM3, ARFRP1, PELI3, IL12RB1, EXOSC6, MEI1, SH2B1, NCKIPSD, CHMP3, TMOD2, POC1B, INO80E, IL27, H1-0, IFT38, IDUA, KLHL24, LRFN2, MMEL1, ZKSCAN5, TANK, ANKK1, NDUFAF1, ADORA2B, NCOA1, WDR6, ACADVL, ARL17A, SEMA4D, HAAO, TTLL4, PRDX5, TNFAIP8, L3MBTL2, NFE2L1, MAP3K3, CCS, CTSW, PRMT6, FNBP4, LBHD1, HOXA9, SPNS1, YPEL3, INTS5, HSD3B7, MRE11, ZBTB7A, POM121C, CSDC2, TEF, DDX19B, CORO6, SNX32, CENPW, XRCC6, EEF1AKMT2, MRPS9, RAP2A, HOXB4, SGF29, HMBS, HORMAD1, MELTF, ERAP1, CABLES1, BMP8A, MAST3, SHTN1, DGKZ, UBA7, XRCC3, PDE6D, RMC1, BBS1, CSE1L, PREPL, UBXN7, MTIF3, PYGB, TMEM60, RGP1, STK24, GNA12, TBX6, SULT1A1, GTF2I, CLEC18C, BOLA2, SIRT4, UBE2R2, CCDC71, AP3B1, SLC5A11, ITIH3, PLA2G6, BLMH, CAMKK2, ASB16, FARP1, GALNT4, BMAL1, DNAJC27, AIP, SLC2A8, IRF2BPL, INVS, ADCY3, NPIPB7, RTF1, SLC25A12, ST13, MAFF, RAMAC, CCDC92, RHOF, EIF6, TUFM, STK33, CAMKMT, ARG1, PITPNC1, MYO19, TMX2

Column: 41598_2025_30962_MOESM1_ESM.xlsx-Supplementary_Table_16-Unnamed_1
Genes (298): CEP192, PDE6D, ATXN2L, TTLL4, XRCC3, ATP6V1E2, CENPO, KL, NUDT18, SH2B1, SLC2A8, UNC13D, SLC66A3, SETDB1, EEF1AKMT2, GFPT1, CCDC71, SPNS1, FAM167A, ATP2A1, LYSMD1, HMBS, RAMAC, DCAKD, LRFN2, GLYR1, POC1B, RAP2A, ANKK1, RSRC2, TANK, SLC35E2B, GPR83, SDHA, TRAP1, VKORC1, ARIH2, NPIPB6, PLCB3, TEF, GTF2IRD2, HOXB4, IL27, L3MBTL2, FAM114A2, CHRNB1, SHTN1, DNAJC4, ADCY3, PRSS53, CAMTA2, SULT1A2, SRR, ITIH3, YPEL3, BBS1, DGKZ, RERE, STRADA, EDEM3, GIT1, CABLES1, INVS, RMC1, FIBP, HAAO, DNASE1, DDX19B, SKOR1, MORN3, IQCN, TTC19, CHMP3, H1-0, ZKSCAN5, CHST10, ZBTB7A, XRCC6, DHX35, ALKBH3, ACP2, YWHAB, BMAL1, HSD3B7, PRDX5, DGKQ, SMARCD2, NPIPB7, ASB16, PTRHD1, CLN3, SLC26A6, SLC5A11, BOLA1, NDUFAF1, EIF3C, DZIP3, COMTD1, NCKIPSD, LRRC43, MYO19, INCA1, GOLPH3L, SLC39A13, FARP1, DCAF16, TMEM63B, TBX6, NUDCD3, UBXN7, CENPW, NPC1, IL20RB, PRXL2B, AIP, SGF29, NFE2L1, MRPL38, ARFRP1, TMOD2, SEMA4D, BOLA2, GTF2I, ST13, CCS, PELI3, MAFF, BCKDK, HINFP, MAST2, HOXA9, AP3B1, STK24, SLC26A1, UBASH3B, MRE11, MCM6, MAP4, EXOSC6, UBE2R2, MVP, PRMT6, A1BG, CSE1L, PARP6, LBHD1, CLP1, GDPD3, SSH2, BLK, TMED6, EML3, EVI5, WDR6, ITGAD, PMM1, CSNK1G2, TNFAIP8, RCC1L, INTS5, CLEC18A, MTIF3, PDZK1IP1, TOP2B, CAMKMT, HOXA10, SSR3, GNA12, GBA2, POM121C, MAST3, IFT38, CSDC2, PDPR, PSMD9, PRDM4, ID1, MGMT, KLHL24, EIF6, LIME1, TNFSF13, WIPF2, MRPS9, RAD9B, MELTF, ACADVL, RASSF1, POC5, PRPF4, HSD17B12, MST1R, DAG1, PIK3C3, CORO6, KCNB1, BMPR2, NCF1, KAT8, PABPC4, HTT, PYGB, STX1B, DNAJC27, ARL17A, ECM1, TUFM, CCDC92, CAMKK2, LRRC37A2, HORMAD1, SERPINC1, ZNHIT3, CLEC18C, VIL1, FEZ2, ARFGEF2, BMP8A, TMX2, PITPNC1, CEP97, STK33, SIRT4, MPV17L2, ACSS1, PLA2G6, CREB3, MYBPC3, NME4, PABPC1L, KDM4B, NCOA1, PREPL, TMEM163, CFAP251, TRPT1, GYG1, ZZEF1, ZNF664, INO80E, IRF2BPL, DHRS11, SNW1, SULT1A1, CRIPT, C1QTNF4, RBM6, B3GAT1, RHOF, MAP3K3, RGP1, MMEL1, CCM2, UBA7, GALNT4, DPYSL4, SPDYE5, RAD18, HOOK2, EEF1G, MED23, GMEB2, LAMB2, ZNF668, MAPK3, PHF13, NFAT5, ARG1, TRIP12, MEI1, CTSW, BAG5, ERAP1, RALGPS1, THBS3, ADORA2B, TNFSF12, RTF1, IDUA, C3orf38, GGNBP2, FNBP4, FBN2, BLMH, MAP2K5, TMEM60, EEIG1, HMGN1, GOSR1, CXXC5, GALK1, SNX32, FKRP, SLC25A12, KANSL1, IL12RB1, MON1A, VPS29
